Paper: PMC7779830
Gene lists read by software from the paper's tables and supplementary files (Rummagene). Names were converted to human gene symbols, whatever the organism studied; row order is not kept.

Column: main.nxml--circRNA
Caption: their parental gene expression at different regulatory levels (Figure 2), which are summarized in **Table 1**  circRNAs involved in parental gene expressioncircEIF3J circPAIP2ANKRD52dpnHuRFLI1ITGA7DAB1STAT3circMblSEP3circ-Sirt1ENO1TFRCFBLIM1GFRA1Amotl1VANGL1ITCHSMOAKT1TFF1HIPK2/3 circRNAsFmndystrophincirc-Dnmt1YapPABPN1MMP9circFBXW7SPHRHβ-cateninAKT3
Genes (19): AKT1, AKT3, ANKRD52, DAB1, DMD, ENO1, FBLIM1, FLI1, GFRA1, ITCH, ITGA7, MMP9, PABPN1, SEPTIN3, SMO, STAT3, TFF1, TFRC, VANGL1
